Gene lists read by software from the paper's tables and supplementary files (Rummagene). Names were converted to human gene symbols, whatever the organism studied; row order is not kept.

Genes (5): ABCG2, GON4L, KNG1, TRIM46, WDR72
Column: 41467_2024_Article_53516.nxml-Table_2-Gene

Genes (62): ABCG2, ACVR2B, AGMAT, ASCC3, BCAS3, CASZ1, CPS1, DACH1, DGKH, EPB41L3, FAP, FBXL20, GAB2, GGNBP2, GNAS, HMGA2, HOXD11, IGF1R, KIAA1614, KNG1, LARP4B, LRP2, MECOM, MIGA1, MRTFA, MYH7B, MYL2, MYPN, NELFB, NFATC1, NRG1, NRG4, OVOL1, PAX8, PDILT, PIP5K1B, PRRC2C, PYGB, RAPSN, RERG, RGS12, RRAGD, RSBN1L, SACK1B, SENP2, SFXN2, SHROOM3, SLC15A2, SLC22A2, SLC47A1, SLC6A13, SLC7A9, TFCP2L1, TFDP2, TFEB, TSPAN9, UBAP2, UBE2D3, WDR1, WDR72, WWP1, ZBTB38
Column: 41467_2024_53516_MOESM3_ESM.xlsx-SD3-Unnamed_16

Genes (192): ABCG2, ABO, ABRAXAS2, ACSS2, ACVR2B, AGBL2, AK5, ALPK3, ARG1, ARL15, ARL3, ASAP3, ASCC3, ASH1L, ASTN2, ATOH7, ATP5MK, BABAM2, CALHM2, CASP9, CASZ1, CCDC158, CCDC63, CDK12, CELA2A, CELF1, CEP89, CFL1, CHAF1B, CIMIP2A, CLCNKA, CPNE3, CPS1, DACH1, DCDC1, DDI2, DGKH, DNA2, DNAJC12, DNAJC16, DPM3, EEF1AKMT2, EFNA1, EPB41L3, FAAP24, FAM180B, FAP, FBLIM1, FBXL20, FBXO22, FDPS, FGF10, FGF5, FNBP4, GAB2, GABBR1, GBA1, GCA, GCKR, GGNBP2, GGT7, GIPC2, GNAS, GON4L, GPN1, GRK6, GSS, HCN3, HCRTR2, HERC4, HMGA1, HMGA2, HNRNPA1L3, HNRNPR, HOXD11, HSPB7, IFIH1, IGF1R, IGF2, INA, INS-IGF2, KIAA1614, LARP4B, LMAN2, LRP2, MAS1L, MECOM, MED1, MED4, MIGA1, MORC3, MRTFA, MTCH2, MYH7B, MYL2, MYO19, MYPN, NARS2, NCOA6, NELFB, NFATC1, NMB, NRG1, NRG4, NT5C2, NUP160, OR11A1, OR14J1, OR2H1, OR2I1, OR5V1, OVOL1, PAX8, PCGF6, PCNX3, PDCD11, PDILT, PGC, PHTF2, PIP5K1B, PKLR, PRRC2C, PRSS3, PSD4, PTPN12, PTPRJ, PYGB, RAPSN, RASA2, RELA, RERG, RGS12, RGS14, RMDN1, RPEL1, RPS10, RPS10-NUDT3, RRAGD, RSBN1L, SACK1B, SEC11A, SENP2, SFXN2, SGSM3, SHROOM3, SIM1, SIPA1, SIRT1, SLC22A2, SLC28A1, SLC2A9, SLC34A1, SLC47A1, SLC4A1AP, SLC50A1, SLC6A13, SLC7A13, SLC7A9, SLC9B1, SLC9B2, SMIM29, SPI1, SRARP, STC1, SUCLA2, SUFU, SUPT7L, SYT11, TAF5, TCEA3, TFCP2L1, TFDP2, TFEB, TNRC6B, TRPC4AP, TSPAN9, TUBB4B, UBE2D3, UBE2R2, UMOD, UNCX, USP33, WBP1L, WDR1, WDR72, WDR73, WWP1, XYLB, ZBTB17, ZBTB38, ZNF592, ZZZ3
Column: 41467_2024_53516_MOESM3_ESM.xlsx-SD12-Unnamed_6

Genes (71): ABCG2, ACVR2B, AK5, ASCC3, BABAM2, CASZ1, CCDC158, CCDC63, CDK12, CELA2A, CHAF1B, DCDC1, DDI2, DGKH, DNAJC16, EFNA1, EPB41L3, FBXL20, FBXO22, FGF5, GCKR, GIPC2, GNAS, GON4L, GRK6, GSS, HCRTR2, HMGA2, HNRNPA1L3, HNRNPR, HOXD11, IGF1R, KIAA1614, LMAN2, LRP2, MECOM, MIGA1, MRTFA, MYL2, MYPN, NFATC1, NRG1, NRG4, NT5C2, PDILT, PIP5K1B, PYGB, RERG, RGS12, RGS14, RPEL1, RRAGD, SACK1B, SHROOM3, SLC22A2, SLC34A1, SLC47A1, SLC6A13, SLC7A13, SLC7A9, SLC9B2, STC1, TCEA3, TFEB, TSPAN9, UBE2D3, UMOD, UNCX, WDR72, XYLB, ZBTB38
Column: 41467_2024_53516_MOESM3_ESM.xlsx-SD13-Unnamed_6

Genes (230): ABCG2, ABO, ACP2, ACSS2, ACTR1A, ADAM15, ADARB2, ADD1, ADSL, AGMAT, ALDH2, AMACR, AQP1, ARG1, ARL3, ART3, AS3MT, ASAP3, ASCC3, ASH1L, ASTN2, ATOH7, ATP5MK, ATRAID, BLTP3A, BMP3, BORCS7, CALHM2, CASP9, CCDC158, CCDC77, CCP110, CEP89, CFAP299, CLCNKA, CLCNKB, CLDN14, CNNM2, CPLANE2, CPNE3, CSTPP1, DAP3, DCST1, DCST2, DDB2, DGKH, DNA2, DNAJB4, DNAJC16, DNAJC24, DUOX1, EDEM2, EEF1AKMT2, EFHD2, EFNA1, EFNA3, EIF1AD, ENTREP3, EPHA2, ERBB2, EXD3, EXOG, F12, FAAP24, FAM131C, FAM13A, FAM216A, FAM47E, FAM47E-STBD1, FAM53B, FBXL20, FDPS, FGF5, FGFR4, FIBP, FNDC4, FUBP1, GBA1, GCKR, GGT7, GIPC2, GP2, GPATCH1, GSDMB, GTPBP4, HCN3, HGFAC, HSPB7, HTR1D, IDI1, IDI2, IGF1R, INA, ITCH, KCNN3, KDM1A, KDM5A, KHK, KIAA1614, KIF24, KRTCAP3, LARP4B, LNPK, LUZP1, MAN2C1, MAP1LC3A, MAP3K11, MAPRE3, MCHR1, MECOM, MED1, MED24, MMP24OS, MPV17, MRM1, MSANTD1, MSTO1, MTCH2, MTX1, MUC1, MXD3, MYH7B, MYOC, NARS2, NCOA6, NDUFS3, NEXN, NFATC1, NFS1, NRBP1, NSD1, NT5C2, NUDT19, NUP54, OR2I1, ORMDL3, PABIR1, PAX8, PBLD, PBXIP1, PDCD11, PDCD5, PFN3, PGAP3, PHTF2, PIP5K1B, PLEKHM2, PRDM8, PRELID1, PROCR, PSD4, PSMC3, PTPRJ, RAB24, RAD1, RASA2, RBM12, RCN2, RGS14, RHPN2, RIT1, RMDN1, RNASEH2C, RPS10, RUFY2, RUSC1, SACK1B, SACK1C, SCAMP3, SCAPER, SENP2, SFXN2, SHF, SHROOM3, SIPA1, SLC22A2, SLC22A3, SLC25A17, SLC25A34, SLC28A2, SLC2A9, SLC39A13, SLC47A1, SLC4A1AP, SLC5A6, SLC68A1, SLC6A13, SLC7A9, SNUPN, SNX32, SPATA31H1, SRARP, STAC2, SUCLA2, SUFU, SUPT7L, TBX2, TCEA3, TDRD12, TFDP2, THBS3, TMEM266, TMEM60, TNRC6B, TRIM46, TRIM8, TRPC4AP, TSPAN9, UBD, UBE2D3, UBE2Q2, UBQLN4, UMOD, UNC13C, UNCX, UQCC1, WBP1L, WDR1, WDR37, WDR46, WDR72, WTAP, WWP1, XPNPEP3, XYLB, YY1AP1, ZC3H6, ZNF436, ZRANB1, ZZZ3
Column: 41467_2024_53516_MOESM3_ESM.xlsx-SD14-Unnamed_2

Genes (231): ABCG2, ABO, ACP2, ACSS2, ACTR1A, ADAM15, ADARB2, ADD1, ADSL, AGMAT, ALDH2, AMACR, AQP1, ARG1, ARL3, ART3, AS3MT, ASAP3, ASCC3, ASH1L, ASTN2, ATOH7, ATP5MK, ATRAID, BLTP3A, BMP3, BORCS7, CALHM2, CASP9, CCDC158, CCDC77, CCP110, CEP89, CFAP299, CLCNKA, CLCNKB, CLDN14, CNNM2, CPLANE2, CPNE3, CSTPP1, DAP3, DCST1, DCST2, DDB2, DGKH, DNA2, DNAJB4, DNAJC16, DNAJC24, DUOX1, EDEM2, EEF1AKMT2, EFHD2, EFNA1, EFNA3, EIF1AD, ENTREP3, EPHA2, ERBB2, EXD3, EXOG, F12, FAAP24, FAM131C, FAM13A, FAM216A, FAM47E, FAM53B, FBXL20, FDPS, FGF5, FGFR4, FIBP, FNDC4, FUBP1, GBA1, GCKR, GGT7, GIPC2, GP2, GPATCH1, GSDMB, GTPBP4, HCN3, HGFAC, HSPB7, HTR1D, IDI1, IDI2, IGF1R, INA, ITCH, KCNN3, KDM1A, KDM5A, KHK, KIAA1614, KIF24, KRTCAP3, LARP4B, LNPK, LUZP1, MAN2C1, MAP1LC3A, MAP3K11, MAPRE3, MCHR1, MECOM, MED1, MED24, MMP24OS, MPV17, MSANTD1, MSTO1, MTCH2, MTX1, MUC1, MXD3, MYH7B, MYOC, NARS2, NCOA6, NDUFS3, NEXN, NFATC1, NFS1, NRBP1, NSD1, NT5C2, NUDT19, NUP54, OR2I1, ORMDL3, PABIR1, PAX8, PBLD, PBXIP1, PDCD11, PDCD5, PFN3, PGAP3, PHTF2, PIP5K1B, PLEKHM2, PRDM8, PRELID1, PROCR, PSD4, PSMC3, PTPRJ, RAB24, RAD1, RASA2, RBM12, RCN2, RGS14, RHPN2, RIT1, RMDN1, RNASEH2C, RPS10, RUFY2, RUSC1, SACK1B, SACK1C, SCAMP3, SCAPER, SENP2, SFXN2, SHF, SHROOM3, SIPA1, SLC22A2, SLC22A3, SLC25A17, SLC25A34, SLC28A2, SLC2A9, SLC39A13, SLC47A1, SLC4A1AP, SLC5A6, SLC68A1, SLC6A13, SLC7A9, SNUPN, SNX32, SPATA31H1, SRARP, STAC2, STBD1, SUCLA2, SUFU, SUPT7L, TBX2, TCEA3, TDRD12, TFDP2, THBS3, TMA7B, TMEM266, TMEM60, TNRC6B, TRIM46, TRIM8, TRPC4AP, TSPAN9, UBD, UBE2D3, UBE2Q2, UBQLN4, UMOD, UNC13C, UNCX, UQCC1, UQCRHL, WBP1L, WDR1, WDR37, WDR46, WDR72, WTAP, WWP1, XPNPEP3, XYLB, YY1AP1, ZC3H6, ZNF436, ZRANB1, ZZZ3
Column: 41467_2024_53516_MOESM3_ESM.xlsx-SD14-Unnamed_3

Genes (357): ABCG2, ABHD12, ABHD16A, ABO, ABRAXAS2, ACP2, ACSS2, ACTR1A, ACVR2B, ADAM15, ADARB2, ADD1, ADSL, AFG2B, AGBL2, AGER, AGMAT, AIF1, AK5, ALDH2, ALPK3, AMACR, AQP1, ARG1, ARL3, ART3, AS3MT, ASAP3, ASCC3, ASH1L, ASTN2, ATOH7, ATP5MK, ATRAID, BAG6, BCAS3, BLTP3A, BMP3, BORCS7, C1QTNF4, C6orf47, CALHM2, CASP9, CASZ1, CCDC158, CCDC63, CCDC77, CCP110, CDK12, CELA2A, CELF1, CEP89, CFAP299, CHAF1B, CIMIP2A, CISD2, CLCNKA, CLCNKB, CLDN14, CLIC1, CLK2, CNNM2, CPLANE2, CPNE3, CSTPP1, DACH1, DAP3, DCDC1, DCST1, DCST2, DDB2, DDI2, DGKH, DHRS11, DNA2, DNAJB4, DNAJC16, DNAJC24, DPM3, DUOX1, EDEM2, EEF1AKMT2, EFHD2, EFNA1, EFNA3, EHMT2, EIF1AD, ENTREP3, EPB41L3, EPHA2, ERBB2, EXD3, EXOG, F12, FAAP24, FAM131C, FAM13A, FAM180B, FAM216A, FAM47E, FAM47E-STBD1, FAM53B, FAP, FBLIM1, FBXL20, FBXO22, FDPS, FGF10, FGF5, FGFR4, FIBP, FNBP4, FNDC4, FUBP1, GAB2, GABBR1, GATM, GBA1, GCKR, GGNBP2, GGT7, GINS1, GIPC2, GNAS, GON4L, GP2, GPANK1, GPATCH1, GPN1, GSDMB, GSS, GTPBP4, HCN3, HCRTR2, HERC4, HGFAC, HLA-DQA1, HLA-DQA2, HLA-DQB1, HLA-DRA, HLA-DRB1, HMGA2, HNRNPR, HOXD11, HSPB7, HTR1D, IDI1, IDI2, IFIH1, IGF1R, IGF2, INA, INS-IGF2, ITCH, KBTBD4, KCNN3, KDM1A, KDM5A, KHK, KIAA1614, KIF24, KNG1, KRTCAP2, KRTCAP3, LARP4B, LMAN2, LNPK, LRP2, LUZP1, MAN2C1, MANBA, MAP1LC3A, MAP3K11, MAPRE3, MCHR1, MECOM, MED1, MED24, MED4, MIGA1, MMP24OS, MPV17, MRM1, MRTFA, MSANTD1, MSTO1, MTCH2, MTX1, MUC1, MUC22, MXD3, MYH7B, MYL2, MYO19, MYOC, MYPN, NARS2, NCOA6, NDUFS3, NELFB, NEUROD2, NEXN, NFATC1, NFS1, NINL, NRBP1, NRG1, NRG4, NSD1, NT5C2, NUDT15, NUDT19, NUDT3, NUP160, NUP54, OR2I1, ORMDL3, PABIR1, PAX8, PBLD, PBXIP1, PCGF6, PDCD11, PDCD5, PDILT, PFN3, PGAP3, PHLDA1, PHTF2, PIP5K1B, PKLR, PLEKHM2, POLR1H, PPARGC1A, PRDM8, PRELID1, PROCR, PRRC2A, PRRC2C, PRRT1, PRSS3, PSD4, PSMC3, PTPMT1, PTPN12, PTPRJ, PYGB, RAB24, RAD1, RAI14, RAPSN, RASA2, RBM12, RCN2, RERG, RGS12, RGS14, RHPN2, RIT1, RMDN1, RNASEH2C, RNF5, RPEL1, RRAGD, RSBN1L, RUFY2, RUSC1, SACK1B, SACK1C, SCAF8, SCAMP3, SCAPER, SENP2, SFXN2, SGSM3, SHF, SHH, SHROOM3, SIM1, SIPA1, SLC15A2, SLC22A2, SLC22A3, SLC25A17, SLC25A34, SLC28A2, SLC2A9, SLC34A1, SLC39A13, SLC47A1, SLC4A1AP, SLC50A1, SLC5A6, SLC68A1, SLC6A13, SLC7A13, SLC7A9, SLC9B1, SLC9B2, SNUPN, SNX32, SPATA31H1, SPI1, SRARP, STAC2, STBD1, STC1, SUCLA2, SUFU, SUPT7L, TAF5, TBX2, TCEA3, TDRD12, TFCP2L1, TFDP2, TFEB, THBS3, TINAG, TMEM266, TMEM60, TNP1, TNRC6B, TRIM46, TRIM8, TRPC4AP, TSBP1, TSPAN9, UBAP2, UBD, UBE2D3, UBE2Q2, UBE2R2, UBQLN4, UMOD, UNC13C, UNCX, UQCC1, USP33, USP35, VARS1, WBP1L, WDR1, WDR37, WDR46, WDR72, WTAP, WWP1, XPNPEP3, XYLB, YY1AP1, ZBTB38, ZC3H6, ZNF436, ZNF512, ZRANB1, ZZZ3
Column: 41467_2024_53516_MOESM3_ESM.xlsx-SD15-Supplementary_Data_15_Summary_of_constantly_highlighted_genes_across_different_validation_analyses

Paper: PMC11522641
